Paper: PMC10663227
Gene lists read by software from the paper's tables and supplementary files (Rummagene). Names were converted to human gene symbols, whatever the organism studied; row order is not kept.

Column: fimmu-14-1265818.nxml--Positive_regulators_of_STAT_Signaling
Caption: factors, and thus STAT3 activation can trigger a cascade of biological programs (23) ( **Table 3**)  Downstream target genes of STAT3BATFBCL6c-MYCCCL5CD80CD86CXCL10CCND1FOSL2GATA3HIF1AIFNB1IL10IL12IL6MMP2MMP9TP53RBPJRORASTAT1STAT3BIRC5TGFB1TWIST1VEGFVIM
Genes (13): CREBBP NFKB1 FOS MAPK8 EP300 SMAD1 NFKB2 CAMK2B MAPK1 JUN PRKCD BRCA1 MAPK14

Column: fimmu-14-1265818.nxml--Negative_regulators_of_STAT_Signaling
Genes (17): SOCS3 PIAS3 SOCS5 PIAS4 PIAS2 SOCS2 PIAS1 PTPN2 SOCS4 PTPN6 PTPRC SOCS1 PTPN1 PTPRE PTPN11 SOCS7 SOCS6

Column: fimmu-14-1265818.nxml--Gene
Genes (25): GATA3 TGFB1 IFNB1 BATF IL6 MMP2 STAT1 MMP9 FOSL2 VEGFA BIRC5 TP53 CCND1 RORA IL10 STAT3 HIF1A CXCL10 BCL6 RBPJ CCL5 CD80 TWIST1 CD86 VIM
